Paper: PMC10663369
Source: Rummagene, which extracts columns of genes from supplementary tables. Genes are given as human symbols even where the study used another organism, and not in the table's order.

Column: Table_1.docx-0-Nearest_gene
Caption: on total Hcy concentrations (n = 44,147 participants) in individuals of European ancestry ( **Supplementary Table S1**)  Click here for additional data file
Genes (11): NOX4 CUBN SLC17A3 FUT2 CBS DPEP1 MTR MTHFR MMUT CPS1 MMACHC
